Paper: PMC7803554
Source: Rummagene, which extracts columns of genes from supplementary tables. Genes are given as human symbols even where the study used another organism, and not in the table's order.

Column: aging-12-202405-s003.xlsx-SupplementFiles2-Unnamed_4
Caption: on the GO enrichment terms and eliminated terms with a gene overlap of >0.75 (**Supplementary File 2**)
Genes (66): ACVRL1 ADA ADAM15 ADAMTS9 ADGRG1 AMD1 AQP3 ATF4 ATP1A1 BCL2L1 BCL6 BID C1QB C1QTNF1 DAZAP1 DUS1L EDNRB EIF4EBP1 ELK1 FAM89B FCN3 FLII FURIN GGT5 GNMT GPX3 GSK3A HMOX2 IL10 IL1R2 IL33R ITGA3 ITPK1 JAK1 LAD1 LIN7A LPCAT3 LYVE1 MAP2K1 MAP3K6 MYH6 NAMPT NF2 NID1 NPTX2 PARVA PITPNM1 PLXNB1 POR PPP3CC PTPRU RBPMS2 SEMA4B SERPINA3 SLC39A1 SLCO4A1 SMPD4 STAT3 TEAD2 TGFBR2 THOC5 TIMP4 TSPAN14 VSIR WNK3 ZBTB7B

Column: aging-12-202405-s004.xlsx-importance-Supplementary_File_3_The_importance_output_results_of_the_random_forest_model; aging-12-202405-s002.xlsx-SupplementFiles1_csv-Supplementary_File_1_281_significant_DEGs_related_to_HF_diseases; aging-12-202405-s002.xlsx-SupplementFiles1_csv-Unnamed_9
Caption: was measured from the perspective of decreasing accuracy and decreasing mean square error (see **Supplementary File 3**)
Genes (271): ABCG2 ACKR4 ADAMTS15 ADAMTS4 ADAMTS9 ALOX5 ALOX5AP ANKRD2 ANKRD29 ANOS1 ANPEP AOX1 APLNR AQP3 AQP4 AREG ARG2 ARRDC3 ARRDC4 ASB14 ASPN ATP1B3 ATRNL1 BCL6 BEX1 BLM BTN3A1 C10orf71 C16orf89 C1QB C1QC C1QTNF1 C1QTNF7 C1orf105 C1orf162 C3 C6 CCDC3 CCDC80 CCL2 CCL5 CCR1 CD14 CD163 CD24 CD38 CD53 CFAP263 CGNL1 CHDH CHI3L1 CHL1 CHRDL1 CHRDL2 CNN1 CPM CREB5 CRISPLD1 CRISPLD2 CRYM CSDC2 CTSC CTSK CXCL10 CXCL14 CYP4B1 CYP4Z1 DDX3Y DIO2 DOK5 DPT DSC1 ECM2 EDA2R EDIL3 EDNRB EGR1 EIF1AY ENAM EPHX2 ETNK2 ETNPPL F13A1 FAP FBXO40 FCER1G FCGBP FCN3 FGF1 FGF14 FMO4 FMOD FNDC1 FPR1 FREM1 FRZB FURIN FZD7 GALNT15 GARNL3 GATM GFPT2 GGT5 GLT8D2 GNMT GPSM2 GSTM5 GUCA1C HAPLN1 HAS2 HBB HERC6 HMGCS2 HMOX2 HOPX HSPA2 IFI30 IFI44L IFIT2 IGSF10 IL18R1 IL1R1 IL1R2 IL33R INSYN1 ISLR ITGA5 ITGBL1 ITIH5 KCNN3 KDM5D KIAA0040 KLHL13 KLHL41 LAD1 LAPTM5 LCN6 LIPH LMCD1 LPCAT3 LRRC10 LRRC17 LRTM3 LTBP2 LUM LYVE1 MAPK10 MATN2 MEDAG MFAP4 MGST1 MID1IP1 MME MNS1 MOXD1 MPP3 MRC1 MSS51 MT1A MT1M MT1X MXRA5 MYH10 MYH6 MYOC MYOT NALF2 NAP1L3 NEB NID1 NPPA NPR3 NPTX2 NREP NRK NT5DC2 NT5E NTM NUDT7 OGDHL OGN OLFML1 OMD OSMR PDE1A PDE5A PHLDA1 PI15 PI16 PIK3IP1 PLA2G2A PLCE1 PLEKHH2 PLIN2 PLP2 PLTP PNP PODN POSTN PROM1 PTN PTX3 PVR RARRES1 RASL11B RGS4 RNASE2 RPS4Y1 RSAD2 RXRG S100A8 S100A9 SACK1B SAMD12 SAMD9L SAMHD1 SCGN SCN2B SCUBE2 SDSL SEMA4B SERPINA3 SERPINB8 SERPINE1 SESN3 SFRP1 SFRP4 SGPP2 SH3PXD2B SHISA3 SIGLEC9 SLC11A1 SLC16A9 SLC27A6 SLC2A1 SLC36A4 SLC6A1 SLC7A1 SLCO2A1 SLCO4A1 SLN SMOC2 SNCA SPP1 ST6GALNAC3 STAT3 STAT4 SULF1 SVEP1 TEAD4 TENT5B THBS1 THBS4 TIMP1 TIMP4 TLL2 TLR2 TMEM71 TMT1B TNC TUBA1C TUBA3E UCHL1 USP9Y UTY VSIG4 WNK3 WNT9A XRCC4 ZMAT1 ZNF676
